Gene lists read by software from the paper's tables and supplementary files (Rummagene). Names were converted to human gene symbols, whatever the organism studied; row order is not kept.

Genes (5): MMP14 MMP2 MMP9 TIMP1 TIMP3
Column: Table_1.docx-5-Gene
Caption: Clinical information on patients used for the immunohistochemistry and mRNA studies are described in **Supplementary Tables 1A, B**  Click here for additional data file

Paper: PMC8762252
